Paper: PMC10518935
Gene lists read by software from the paper's tables and supplementary files (Rummagene). Names were converted to human gene symbols, whatever the organism studied; row order is not kept.

Column: 13075_2023_Article_3164.nxml--OA
Caption: the significant TWAS features, we utilized the cartilage mRNA expression profiling from previous studies [**2**]  The shared genes between significant TWAS genes and DEGs with |log2FC|> 1KneeEVI2AGDF5LTBP1SPAG4WWP2
Genes (5): EVI2A, GDF5, LTBP1, SPAG4, WWP2

Column: 13075_2023_3164_MOESM1_ESM.xlsx-Table_S1-GENEID; 13075_2023_3164_MOESM1_ESM.xlsx-Table_S1-Symbol
Caption: We identified **1**  Additional file 1
Genes (33): AARS1, ABCB9, ARL6IP4, BTN3A2, CDK2AP1, CEP250, CLEC18A, CNBD2, DDX19A, ERGIC3, EVI2A, GDF5, KMT5A, LTBP1, MMP24, MMP24OS, MPHOSPH9, MTRFR, NFAT5, NFS1, NQO1, OGFOD2, PITPNM2, RILPL2, ROMO1, SACK1C, SCAND1, SNUPN, SPAG4, TRPC4AP, UQCC1, USP8, WWP2

Column: 13075_2023_3164_MOESM1_ESM.xlsx-Table_S3-GENEID; 13075_2023_3164_MOESM1_ESM.xlsx-Table_S3-Symbol
Caption: We identified **1**  Additional file 1
Genes (34): AARS1, ABCB9, ARL6IP4, BTN3A2, CDK2AP1, CEP250, CLEC18A, CNBD2, COG8, CYB5B, DDX19A, ERGIC3, GDF5, HIC1, KMT5A, LTBP1, MMP24, MMP24OS, MPHOSPH9, MTRFR, NFAT5, NFS1, NQO1, OGFOD2, PITPNM2, RILPL2, ROMO1, SACK1C, SCAND1, SPAG4, TRPC4AP, UQCC1, USP8, WWP2

Column: 13075_2023_3164_MOESM1_ESM.xlsx-Table_S4-Symbol
Caption: We identified **1**  Additional file 1
Genes (47): AAGAB, ALAS1, ARHGAP27, ARL17A, CACNA1D, CLIP1, COLGALT2, CRHR1, DIABLO, DNAH1, FAM167A, FAM53A, FAM90A10, FGFR3, FILIP1, FMNL1, GLT8D1, GNL3, ITIH1, ITIH3, ITIH4, KANSL1, LMX1B, LRRC37A, LRRC37A2, MAPT, MLXIP, MUSTN1, NEK4, NISCH, NSF, NT5DC2, PBRM1, PLEKHM1, PTHLH, SETD1B, SFMBT1, SLBP, SPCS1, SPPL2C, STIMATE, SUPT3H, TACC3, TGFA, TNC, TNNC1, WNT3

Column: 13075_2023_3164_MOESM1_ESM.xlsx-Table_S5-Count
Caption: We identified **1**  Additional file 1
Genes (24): ABCB9, CDK2AP1, CEP250, CLEC18A, CNBD2, COG8, CYB5B, DDX19A, GDF5, HIC1, LTBP1, MMP24, MPHOSPH9, NFAT5, NFS1, NQO1, OGFOD2, PITPNM2, ROMO1, SNUPN, SPAG4, TRPC4AP, UQCC1, USP8
